Paper: PMC8316015
Gene lists read by software from the paper's tables and supplementary files (Rummagene). Names were converted to human gene symbols, whatever the organism studied; row order is not kept.

Column: mmc4.xlsx-B_MS_Proteomics-Protein_name
Caption: which revealed myriad mRNAs, proteins, and metabolites significantly associated with CRP levels (Figures S2A–S2F; **Tables S3**)  Table S3. Multi-omics biosignatures of CRP, related to Figures 3, 4, 5, 6, and S2–S4 3ACRP-Transcriptome Correlations. Results of Spearman correlation analysis between mass spectrometry CRP levels and transcripts detected by whole blood RNaseq analysis. Columns include: (1) Ensembl gene ID, (2) gene name, (3) Spearman rho value, (4) p value, and (5) adjusted p value (q-value) via Benjamini-Hochberg (BH) method. 3B. CRP-MS Plasma Proteomics Correlations. Results of Spearman correlation analysis between mass spectrometry CRP levels and proteins identified by mass spectrometry. Columns include: (1) protein name, (2) SwissProt ID, (3) Spearman rho value, (4) p value, and (5) adjusted p value (q-value) via Benjamini-Hochberg (BH) method. 3C. CRP-SOMAscan® Proteomics Correlations. Results of Spearman correlation analysis between mass spectrometry CRP levels and proteins identified by SOMAscan® technology. Columns include: (1) aptamer name, (2) analyte, (3) SwissProt ID, (4) Gene symbol, (5) Spearman rho value, (6) p value, and (7) adjusted p value (q-value) via Benjamini-Hochberg (BH) method. 3D. CRP-MSD Cytokine Correlations. Results of Spearman correlation analysis between mass spectrometry CRP levels and cytokine, chemokines, and immune factors identified by Meso Scale Discovery technology. Columns include: (1) analyte, (2) Spearman rho value, (3) p value, and (4) adjusted p value (q-value) via Benjamini-Hochberg (BH) method. 3E. CRP-Plasma Metabolomics Correlations. Results of Spearman correlation analysis between mass spectrometry CRP levels and plasma metabolites. Columns include: (1) analyte, (2) Spearman rho value, (3) p value, and (4) adjusted p value (q-value) via Benjamini-Hochberg (BH) method. 3F. CRP-RBC Metabolomics Correlations. Results of Spearman correlation analysis between mass spectrometry CRP levels and red blood cell metabolites. Columns include: (1) analyte, (2) Spearman rho value, (3) p value, and (4) adjusted p value (q-value) via Benjamini-Hochberg (BH) method. 3G-M. CRP-Mass Cytometry Correlations. Results of Spearman correlation analysis between mass spectrometry CRP levels and immune cell populations detected by Mass Cytometry. Columns include: (1) population, (2) lineage, (3) Spearman rho value, (4) p value, and (5) adjusted p value (q-value) via Benjamini-Hochberg (BH) method. Tabs include analysis of all live cells, CD3+ T cells, CD4+ T cells, CD8+ T cells, CD19+ B cells, Monocytes, and Myeloid DCs. 3N. CRP-Complement-Coagulation SOMAscan® correlations. Results of Spearman correlation analysis between mass spectrometry CRP levels and complement and coagulation proteins identified by SOMAscan® technology. (1) Aptamer name, (2) Spearman rho value, (3) p value, and (4) adjusted p value (q-value) via Benjamini-Hochberg (BH) method
Genes (304): A1BG, A2M, AACS, ABCC2, ACTB, ACTC1, ACTG1, ACTN1, ACTR3, ADIPOQ, AFM, AGT, AHSG, ALB, ALDOA, ALDOB, AMBP, ANG, ANGPTL6, ANK1, ANXA6, APCS, APMAP, APOA1, APOA2, APOA4, APOB, APOC1, APOC2, APOC3, APOC4, APOD, APOE, APOF, APOH, APOL1, APOM, ARPC1B, ATP2A3, ATP5F1B, ATRN, AZGP1, B2M, BCHE, BLVRB, BST1, BTD, C1QA, C1QB, C1QC, C1R, C1RL, C1S, C2, C3, C4A, C4B, C4BPA, C4BPB, C5, C6, C7, C8A, C8B, C8G, C9, CA1, CALR, CAMP, CAP1, CAPZA1, CAT, CAVIN2, CD14, CD5L, CDH13, CETP, CFB, CFD, CFH, CFHR1, CFHR2, CFHR3, CFHR5, CFI, CFL1, CFP, CHN2, CLEC3B, CLIC1, CLU, CNDP1, CNN2, COL6A3, COMP, CORO1A, CORO1C, CP, CPB2, CPN1, CPN2, CST3, CTSD, DBH, DEFA1, ECM1, EFEMP1, ENPP2, ERN1, F10, F11, F12, F13A1, F13B, F2, F5, F7, F9, FBLN1, FCGBP, FCGR3B, FCN2, FCN3, FERMT3, FETUB, FGA, FGB, FGL1, FLNA, FN1, FOXN4, FTL, GAPDH, GC, GGH, GP1BA, GPI, GPLD1, GPX3, GREB1L, GSN, HABP2, HBA1, HBB, HBD, HBG1, HGFAC, HLA-A, HP, HPR, HPX, HRG, HSPA5, HSPA8, HSPG2, ICAM1, IGFALS, IGFBP2, IGFBP3, IGFBP4, IGL, IGLL1, IGLL5, INHBC, ITGA2B, ITGB3, ITIH1, ITIH2, ITIH3, ITIH4, JCHAIN, KLKB1, KNG1, KRT1, KRT10, KRT2, KRT86, KRT9, LBP, LCAT, LCN2, LCP1, LDHB, LGALS1, LGALS3BP, LILRA3, LIMS1, LOC102723407, LOC102724971, LPA, LRG1, LTF, LUM, LYZ, MAN1A1, MASP2, MBL2, MFAP4, MICU2, MINPP1, MMP2, MMRN1, MST1, MYH9, MYL12A, MYL6, NEB, OAF, ORM1, ORM2, PARN, PARVB, PCSK9, PCYOX1, PDIA3, PDLIM1, PF4, PFN1, PGLYRP2, PI16, PIGR, PIKFYVE, PKM, PLEK, PLG, PLTP, PON1, PPBP, PPIA, PRDX2, PRDX6, PRG4, PROC, PROS1, PROZ, PRSS1, PSMA5, PZP, QSOX1, RAB10, RAP1B, RBP4, RNASE1, RNASE4, RTN4, RTN4R, S100A12, S100A8, S100A9, SAA1, SAA2, SAA4, SELENOP, SELL, SELP, SERPINA1, SERPINA10, SERPINA3, SERPINA4, SERPINA5, SERPINA6, SERPINA7, SERPINC1, SERPIND1, SERPINF1, SERPINF2, SERPING1, SFTPB, SH3BGRL3, SHBG, SLC2A14, SLC35D4, SLC4A1, SPARC, SPARCL1, STOM, SYNM, TAGLN2, TF, TFRC, TGFBI, TGFBR2, THBS1, THBS4, TIMP1, TLN1, TNXB, TPI1, TPM3, TPM4, TTR, TUBA4A, TUBB, TUBB1, TYMP, VASN, VCL, VNN1, VTN, VWF, WDR1, YWHAE, YWHAZ, ZYX

Column: mmc4.xlsx-D_MSD_Cytokines-Analyte
Genes (41): CCL13, CCL15, CCL17, CCL2, CCL27, CCL7, CCL8, CHI3L1, CXCL10, CXCL11, EPO, ICAM1, IFNA2, IFNB1, IFNG, IFNL1, IL10, IL13, IL15, IL17A, IL17B, IL17C, IL17D, IL17F, IL18, IL2, IL22, IL27, IL3, IL31, IL4, IL5, IL6, IL7, IL9, MIF, PIGF, TNFSF10, TPO, TSLP, VEGFD

Column: mmc3.xlsx-C_MS_Proteomics-Analyte
Caption: Transcriptome dashboard of the COVIDome Explorer at https://covidome.shinyapps.io/Transcriptome/. DESeq2 results can be found in **Table S2**  Table S2. Results of linear models by COVID-19 status, related to Figures 1, 3, 4, 5, 6, and S1–S4 2ATranscriptome. Differential expression analysis of whole blood transcriptome of COVID-19-positive versus COVID-19-negative patients using DESeq2. Columns include: (1) gene name, (2) chromosome, (3) Ensembl gene ID, (4) baseMean of all samples, (5) baseMean of COVID-19-negative samples, (6) baseMean of COVID-19-positive samples, (7) adjusted fold change in COVID-19-positive samples, (8) adjusted log2 fold change, (9) p value, (10) adjusted p value, (11) gene start coordinate, (12) gene end coordinate, (13) gene type, and (14) HUGO gene nomenclature identifier. 2B. SOMAscan® Proteomics. Differential abundance analysis of SOMAscan® proteomics from COVID-19-positive versus COVID-19-negative patients using a linear model adjusting for age and sex. Columns include (1) aptamer name, (2) Entrez gene symbol, (3) Entrez gene ID, (4) average value of COVID-19-negative samples, (5) average value of COVID-19-positive samples, (6) fold change in COVID-19-positive samples, (7) log2 fold change, (8) p value, and (9) adjusted p value (q-value) via Benjamini-Hochberg (BH) method. 2C. Mass Spectrometry Plasma Proteomics. Differential abundance analysis of MS proteomics from COVID-19-positive versus COVID-19-negative patients using a linear model adjusting for age and sex. Columns include (1) analyte, (2) analyte description, (3) SwissProt ID, (4) average value of COVID-19-negative samples, (5) average value of COVID-19-positive samples, (6) fold change in COVID-19-positive samples, (7) log2 fold change, (8) p value, and (9) adjusted p value (q-value) via Benjamini-Hochberg (BH) method. 2D. Meso Scale Discovery (MSD) Cytokine Profiling. Differential abundance analysis of cytokines from COVID-19-positive versus COVID-19-negative patients using a linear model adjusting for age and sex. Columns include (1) Analyte, (2) average value of COVID-19-negative samples, (3) average value of COVID-19-positive samples, (4) fold change in COVID-19-positive samples, (5) log2 fold change, (6) p value, and (7) adjusted p value (q-value) via Benjamini-Hochberg (BH) method. 2E. Red Blood Cell (RBC) Metabolomics. Differential abundance analysis of MS RBC Metabolomics from COVID-19-positive versus COVID-19-negative patients using a linear model adjusting for age and sex. Columns include (1) analyte, (2) average value of COVID-19-negative samples, (3) average value of COVID-19-positive samples, (4) fold change in COVID-19-positive samples, (5) log2 fold change, (6) p value, and (7) adjusted p value (q-value) via Benjamini-Hochberg (BH) method. 2F. Plasma Metabolomics. Differential abundance analysis of MS plasma Metabolomics from COVID-19-positive versus COVID-19-negative patients using a linear model. Columns include (1) analyte, (2) average value [...]
Genes (312): A1BG, A2M, AACS, ABCC2, ACTB, ACTC1, ACTG1, ACTN1, ACTR3, ADIPOQ, AFM, AGT, AHSG, ALB, ALDOA, ALDOB, AMBP, ANG, ANGPTL6, ANK1, ANXA6, APCS, APMAP, APOA1, APOA2, APOA4, APOB, APOC1, APOC2, APOC3, APOC4, APOD, APOE, APOF, APOH, APOL1, APOM, ARPC1B, ATP2A3, ATP5F1B, ATRN, AZGP1, B2M, BCHE, BLVRB, BST1, BTD, C1QA, C1QB, C1QC, C1R, C1RL, C1S, C2, C3, C4A, C4B, C4BPA, C4BPB, C5, C6, C7, C8A, C8B, C8G, C9, CA1, CA2, CALR, CAMP, CAP1, CAPZA1, CAT, CAVIN2, CD14, CD5L, CDH13, CETP, CFB, CFD, CFH, CFHR1, CFHR2, CFHR3, CFHR5, CFI, CFL1, CFP, CHL1, CHN2, CLEC3B, CLIC1, CLU, CNDP1, CNN2, COL18A1, COL6A3, COMP, CORO1A, CORO1C, CP, CPB2, CPN1, CPN2, CRP, CST3, CTSD, DBH, DEFA1, ECM1, EFEMP1, ENPP2, ERN1, F10, F11, F12, F13A1, F13B, F2, F5, F7, F9, FBLN1, FCGBP, FCGR3B, FCN2, FCN3, FERMT3, FETUB, FGA, FGB, FGL1, FLNA, FN1, FOXN4, FTL, GAPDH, GC, GGH, GP1BA, GPI, GPLD1, GPX3, GREB1L, GSN, GSTP1, HABP2, HBA1, HBB, HBD, HBG1, HGFAC, HLA-A, HP, HPR, HPX, HRG, HSPA5, HSPA8, HSPG2, ICAM1, IGFALS, IGFBP2, IGFBP3, IGFBP4, IGFBP6, IGL, IGLL1, IGLL5, INHBC, ITGA2B, ITGB3, ITIH1, ITIH2, ITIH3, ITIH4, JCHAIN, KLKB1, KNG1, KRT1, KRT10, KRT2, KRT86, KRT9, LBP, LCAT, LCN2, LCP1, LDHB, LGALS1, LGALS3BP, LILRA3, LIMS1, LOC102723407, LOC102724971, LPA, LRG1, LTF, LUM, LYZ, MAN1A1, MASP2, MBL2, MFAP4, MICU2, MINPP1, MMP2, MMRN1, MMRN2, MST1, MYH9, MYL12A, MYL6, NEB, OAF, OGN, ORM1, ORM2, PARN, PARVB, PCOLCE, PCSK9, PCYOX1, PDIA3, PDLIM1, PF4, PFN1, PGLYRP2, PI16, PIGR, PIKFYVE, PKM, PLEK, PLG, PLTP, PON1, PPBP, PPIA, PRDX2, PRDX6, PRG4, PROC, PROS1, PROZ, PRSS1, PSMA5, PZP, QSOX1, RAB10, RAP1B, RBP4, RNASE1, RNASE4, RTN4, RTN4R, S100A12, S100A8, S100A9, SAA1, SAA2, SAA4, SELENOP, SELL, SELP, SERPINA1, SERPINA10, SERPINA3, SERPINA4, SERPINA5, SERPINA6, SERPINA7, SERPINC1, SERPIND1, SERPINF1, SERPINF2, SERPING1, SH3BGRL3, SHBG, SLC2A14, SLC35D4, SLC4A1, SPARC, SPARCL1, STOM, SYNM, TAGLN2, TF, TFRC, TGFBI, TGFBR2, THBS1, THBS4, TIMP1, TLN1, TNXB, TPI1, TPM3, TPM4, TTR, TUBA4A, TUBB, TUBB1, TYMP, VASN, VCL, VNN1, VTN, VWF, WDR1, YWHAE, YWHAZ, ZYX
